Paper: PMC9853529
Source: Rummagene, which extracts columns of genes from supplementary tables. Genes are given as human symbols even where the study used another organism, and not in the table's order.

Column: fgene-13-933636.nxml--Diagnosis
Caption: diagnostic variants in the 117 patients (29.9%). The diagnostic yield was 36.9% (Table 2; **Table 3**)  Evaluation of novel variants according to the ACMG guidelinesCOL4A5CLCN5OCRLTRPC6COL4A4COL4A3NPHS1NBASSMARCAL1PKHD1
Genes (9): AGPS CLCN5 CRB2 INF2 NPHS1 OCRL PAX2 PKHD1 TRPC6
